Paper: PMC8878034
Gene lists read by software from the paper's tables and supplementary files (Rummagene). Names were converted to human gene symbols, whatever the organism studied; row order is not kept.

Column: ijms-23-01953.nxml--Cav_α1_Subunit
Caption: known also led to an alphabetical classification based on their current and gating properties (**Table 1**)  VGCCs subtypesCav1.1Cav1.2Cav1.3Cav1.4Cav2.1Cav2.2Cav2.3Cav3.1Cav3.2Cav3.3
Genes (8): CACNA1G, CACNA1E, CACNA1I, CACNA1F, CACNA1H, CACNA1S, CACNA1D, CACNA1B
